Paper: PMC10601115
Gene lists read by software from the paper's tables and supplementary files (Rummagene). Names were converted to human gene symbols, whatever the organism studied; row order is not kept.

Column: 12906_2023_4223_MOESM1_ESM.xlsx-original_data_of_GSE9128-Unnamed_6
Caption: Analysis of GSE7**1**  Supplementary Material 1
Genes (124): EGR1 RIPOR2 IFI16 GIMAP6 CITED2 IGF2R EGR3 JMJD6 KBTBD2 MLH3 HSPD1 MEGF9 CASP1 FPR2 PTGS2 CTSZ CYP1B1 ARL6IP5 RESF1 MOB1A PAFAH1B1 LRRN3 SRSF3 DCPH1 GDI2 HMGXB4 CYLD MOAP1 CBX1 HNRNPC SMAD7 PRKAR1A MS4A4A JUN GLUL YPEL5 ACTR3 HAUS3 CCT2 PCNA PPP1R16B DGKA DUSP2 GABARAPL1 IQGAP1 ID1 RUNX3 EGR2 OAS1 VCAN HLA-F G3BP1 C3AR1 CD69 YES1 ZNF331 BCL2A1 KMT5B PICALM RGS1 TNFSF10 NR4A2 BHLHE40 MYC GNLY FXR1 AUTS2 SYNCRIP MRPS31 CD300A G0S2 DYNLL1 SSBP1 RAC2 TRIB1 CX3CR1 CCR2 TRAPPC10 RORA SFPQ TRIM13 ENO1 TNFAIP3 AQP9 NAMPT DEFA4 GMEB2 POLR2E TIA1 SCML1 JCHAIN RHOB SCAF4 ZNF217 TXNIP MNDA CXCL8 FCGR2C IL1B OAS2 SP110 PFKFB3 MAFF CXCL2 DUSP1 NDUFB8 SMCO4 LPAR6 UBE2D1 IDH1 UBE2J1 IRF2 RABGGTB PPIF PIK3IP1 TMED2 SEC22B CREM IER3 NACA RGCC SON MGAT2 GIMAP4

Column: 12906_2023_4223_MOESM4_ESM.xlsx-original_data_fo_GSE71226-Unnamed_6
Caption: Analysis of GSE71**2**  Supplementary Material 4
Genes (1692): UQCC1 SLX4IP GCNA ELP2 SLC35A2 ZBTB24 ATP5IF1 NEK1 SYNE2 UPF2 FNDC4 CEP152 FAM199X PPP1R2 FBXO7 OSGIN1 FPR2 DDX59 VPS13A CCNL1 CENPK CLEC2D TIMM17A SLC25A46 WDR20 KICS2 PLA2G12A EZH2 GYPB MUC3A DPP7 SORBS1 PPP2R2D GATA1 ELL2 KLHDC8A ZIC1 ATRN MTX2 GPALPP1 ABCG4 ODF2L USP48 PIGQ CDC34 DCUN1D1 OAZ2 DNM3 ATP6V1H CLEC7A API5 TRIB1 BPTF ZCCHC10 MTERF2 AASDHPPT CENPV RUFY3 LUC7L ENTPD4 XPNPEP3 HSP90AA1 DPCD WRN PYROXD1 CBLB VAMP1 SNRNP70 SLC25A32 ANAPC16 MTO1 CTSZ ASXL1 UPB1 KLF1 NEMF MRPL19 INPP5F EOGT PTPRN2 PIAS2 RPS6KL1 LTN1 SACS ATF6B RAB27A RALGAPB C5orf58 BTBD3 SP140L SGSM2 LRRC69 PTCH1 BBOF1 FOXN3 MXD1 BOLA2 FCGR2C PTGR3 ABCE1 SUGT1 HAUS2 NDOR1 RHAG PPP6R3 UVSSA LIMD1 ZNF26 HNRNPA2B1 PAK4 TNRC6A FLCN MBNL2 CNOT6L PDZD8 ATF7IP2 IQCC GPRIN3 EEF1AKMT2 CRYBB2 RPRD1A S1PR3 ARHGEF12 PGGHG HELLS PDHA1 CTU2 LANCL2 CCP110 HEY1 GOLGA4 COL20A1 ZNF138 PABPN1 DOP1A EIF3C ZMYM4 TMED2 PPM1H CAMK4 LMLN CDK13 SCAF4 REV3L WDR19 SELENBP1 HAUS3 MRPS25 SLC38A9 C2CD3 ODR4 CBX5 ZRANB2 DENND4B MMP9 HMGN3 ANGPTL4 CCNA2 CSDC2 PPM1K KLC3 SLC11A2 TATDN1 RBM39 DENND4A EME2 CHCHD7 CA1 ZHX2 TRIM17 NOL3 TNFAIP6 PWWP2A PITPNC1 MYL4 ARMH1 WNT5B ZCCHC7 ITGA3 MRI1 NUDT15 SKIC3 HACE1 E2F2 PHOSPHO1 CTRC TASOR2 FASTKD2 RANBP9 SLC33A1 DIS3L2 CD79B ZNF268 SHROOM3 CXCR1 TM2D1 AP5M1 TULP3 GPX7 SWI5 EPHB2 ZDHHC2 BRWD1 KRT10 HINT3 ZNF320 SMIM7 RALGPS2 RNF157 STYX CCNL2 C9orf85 PCM1 APP PPM1J LARP1 OCLN CPA4 LRIG2 CDADC1 SEC22A MAP3K2 TKTL1 GNRH2 LSM5 PPP2R1B OGT NEMP1 METAP2 GCAT FUBP1 KIZ HMBOX1 VPS36 UBE3A NAA16 DPH6 IL27RA GMNN DDX51 THRSP TAC3 GORAB PLCG1 RFX7 FAM13A TTI1 KTN1 ITPR3 OSBP2 KRT1 FXR1 SPTB FAIM RFXAP GPRASP1 PLA2G7 RHOBTB3 SLC9B2 MRTFB RHEB KCTD5 PHOSPHO2 ZNF682 ZNF124 SVIP PLPP5 SMARCA2 AIMP1 KANSL1L ZBED5 TAS2R14 OSM TMEM267 HBZ INPP5B INTS6L POLL TM6SF1 RGS9BP HCFC2 NMT2 EVX1 AKAP8 NAPEPLD SNAPC3 MLXIPL C1QC TNKS2 ERBB3 UGGT2 ZC3H12D TBCK LZTFL1 BLZF1 GJC2 ZC3H14 FGFR1OP2 HLTF OMA1 PNN MED7 NUP160 LEMD2 UGDH CREBZF EHMT2 HLX UPF3A ANKH EGR4 NIN NARS1 GPR20 VCAN ZKSCAN7 PLXNB1 RBM6 APBA2 GYPC PERM1 SLC19A2 PLXDC1 TLR4 TFRC PLXNC1 HSD17B14 TECTA KPNA5 WDR55 DOCK9 DSCAM GDPD1 CHKB PTGS2 MZT2B ABCC10 BBX MACROD2 SLC25A16 HOXD9 ATXN7L1 ZFYVE28 PLXNA1 TOX3 XPOT ZNF382 RASGRP1 ZNF254 AGTRAP METTL14 MAP9 THOC1 VPS13D WAC MBOAT7 THEM4 NCAPD3 ABHD18 USP53 TIGD1 DGKE MSS51 INPP4A KMT5B SLC39A2 MRS2 ALDH8A1 TRA2B ARHGAP32 KRI1 CCDC186 CSNK1E HERC4 DGKD ZMAT1 EEA1 TMF1 ZC2HC1A RORA TFAM RNMT C4BPA BBS10 CAPN3 DEFA4 RNF34 BBS4 CYP2E1 GXYLT1 SFXN1 ADGRG3 H2AZ2 POU2AF1 ITLN1 PNISR FZD2 KCNJ15 ADGRB1 DDX6 MTX3 LRFN2 THBD PITHD1 HS2ST1 LRCH4 PGLYRP1 ITGB3BP TADA1 ZNF57 ARSI MISP LNPEP NAA40 CARNMT1 ABCC5 USP9Y ACAD8 GYPA LATS1 TMCC3 TNRC18 NSRP1 OFD1 MAN2A2 ANAPC7 VCL ZHX1 GLMP SUN1 ERP27 PSMB2 PRPF40A ZFP3 RNPC3 THUMPD3 CFAP68 DUSP1 MINK1 MIA3 ZNF766 ATP10A ABHD2 GATAD1 VPS13B LFNG ACKR3 AGL TSPAN5 CEP135 PUS7 CLK4 PPP3CC TCF7 ZNF652 PLAG1 TTBK1 CHD9 TUG1 DDX10 MGAM PGAP1 ZNF207 CEP192 ATAD3C KAZN MBLAC2 RUNDC3A PCNX2 TSPAN7 C6orf136 COL17A1 TMEM63A GAK PSPC1 DPF1 TTC39B XRN1 SLC5A6 BEX2 SCN5A TNFRSF25 SREK1IP1 SNAPC5 PKM TRIM41 ATF2 ZNF518A MPHOSPH10 CLDN14 HAUS6 PIERCE1 ANKRD13C EPC1 STRADB TAF9B CHD6 GSDMB SRGAP2 AKAP9 FCGBP PPP2R5B PRKCI CAPS FANCD2 SPIN3 CYP4F3 PAX5 POLR2F ZNF638 SELENOH HBQ1 ZNF585A SLC48A1 SNRPA1 RNASE3 GABBR1 OTUD6B DDX42 ABI2 ZNF782 KCNJ2 NOL8 ABCB6 N4BP2 PEX1 CREB3L1 ZNF84 LRRC37B CDC42BPA KLHDC10 STRIP1 METTL17 SMURF2 STRBP TRIP11 IFNA21 GGA2 MICU3 ADRB3 MAST4 DIDO1 MS4A1 RBBP4 PPP1R1B SENP7 PIK3C2A OR4D1 SCUBE3 DPH5 IPO7 ORC6 ATM KPNA2 SEMA6A EBAG9 EIF3F PSMA5 DYRK1B ATP5F1C TAF3 EIF2AK4 KLHL3 CAPN1 MTRF1 FNIP2 TBL1XR1 PRDX6 ANK1 TBC1D10C CACNG4 RREB1 DPH7 ARID2 PPP2R3C LARP6 PMS1 MUC8 HAUS1 PAAF1 ZMYND8 TMEM138 TNFRSF12A ZER1 FCRL1 TMEM260 DYRK2 CORO2A PRR14L AEBP2 NBPF20 TULP4 BDH2 PRMT8 FGF13 IPO5 MRPL50 ARHGAP33 MAN1C1 ERCC6L2 AIRIM ADARB1 ZMYM2 RRAD UBN2 GIT1 MGA ZNF235 TFEC TXNDC16 ZBTB26 MBD4 VSIG1 PTPN22 DEGS2 GNL2 IL1R2 RAP2A STK40 ZZZ3 GLUL EGR1 SBNO1 XYLT1 BRD3OS LIN7A CRAMP1 USP25 TXNL1 PIP5KL1 EIF2S1 ZNF506 CRHR1 PCGF3 RB1CC1 MYO15B STK32B ZNF827 MFNG CRYBG3 ZNF425 EPPK1 GALNT9 L3MBTL1 PNMA2 COX7B FANCM GRAP HEMK1 SESN1 HADH GSPT1 PER2 FAM124A TTC13 EPB41 ZNF107 SYT12 TMEM168 ZNF101 MDC1 EAF2 AXIN2 FKRP DHRS2 SEC14L4 NCEH1 HSD17B7 HOOK1 USP45 MDN1 BCL2L1 NFKBIL1 GBP3 POU2F2 NAIP EBF1 AIRE RAB39B FXYD4 STEAP4 CDK8 RANBP2 CRIPT NUDT14 POLR1B JPH2 DGAT2 FAM171A1 OTULIN C5orf24 HELZ2 SART3 IP6K2 SIRPB1 PRKAA1 MOSPD1 CEP95 CCDC14 IFT80 DMTN PAPOLG CNOT7 NHSL1 JAZF1 ZNF83 EIF1AX CCDC93 ST6GALNAC4 ZNF548 CDC7 ZNF544 CSPP1 RABEP2 PDE4B E2F5 CD46 PRDM15 MAP1LC3A DEAF1 NEK4 MFSD12 SMURF1 ZNF736 NUTM2B ORAI2 IFI44 HNRNPM FEM1B EIF5B ZNF300 PARP15 ZNF875 VAMP4 KDM6A GIMAP1 ANKRD10 SETMAR PIK3C3 HNRNPU ALS2 SAMD9L PAXBP1 MAP4K5 ZDHHC21 IGF2BP2 TRMT61B HIPK1 CTSC KLHDC4 ZNF404 CCDC154 CDK10 ILDR1 CWC22 ENOX2 CHD2 SCYL2 TCF4 EHD4 TXLNG STN1 TNPO2 ACACB ZNF568 USP47 TTBK2 NFATC2IP RBPJL PAPOLA MMP25 MBD5 TARBP1 MAPK9 NDUFAF7 DBF4 FURIN CEP350 MINDY2 RASGEF1A RASGEF1B AGBL3 TYW5 MT1G ZNF468 SCAI SOCS1 SLAMF8 CEP290 CHI3L1 OPN4 PTMS DDX18 CDC16 ABCA5 OR2S2 USP12 IMMP1L SLC46A3 IRF5 BIRC6 CASP4 TP73 RALB CHST8 SLC6A8 PRXL2A ZNF585B SDR39U1 TGOLN2 AGA DSC2 SSR3 TNRC6C ZNF354A MMP26 XPO7 DENND11 METTL3 FBXO22 ING5 DCLRE1C SMIM24 ANGEL2 CCDC18 ZDHHC17 DCTN5 FANCL SDHC PDE8A RNF170 MRC2 ENPP7 ARID5B DCAF16 MSMO1 PDK2 HINT1 TAGAP RETNLB NFATC4 ZCRB1 MEGF6 COX4I1 ZNF653 THOC2 ZNF680 DNAJC21 FAM117B TPI1 ST3GAL3 FBXO9 DROSHA MPHOSPH9 PIGW ATP8B1 RIOK1 RIGI ASXL2 NSUN6 EML6 TRIM23 SCAMP1 NSD1 TUBE1 TMEM59 CNR1 CREB1 CCDC88A TRIM7 KRT23 PHIP TCEAL1 TXK ZMYM6 LEF1 PKD2 ACKR1 RCBTB1 ZKSCAN1 NKX1-1 RAD23B IFT25 ALMS1 METTL2B LUC7L3 BASP1 PSD4 EPM2AIP1 ENOSF1 PLEK2 MED28 EGFL7 MTRFR NHLRC3 PRKAB2 FOXP1 COL26A1 DDX55 BTG1 STPG3 YIPF4 UAP1L1 SF3A3 TNFRSF10C PRKD3 IQCE TNS1 VPS50 SLK NPHP3 RSKR FAM216A FAM76B ANKRD2 TBC1D22B PRMT2 TRAPPC9 VMO1 DNAJC10 LIN7C TRIM5 FBXL6 SP5 SLC2A1 BRCC3 ZKSCAN8 AP1G2 CDKN2A ZDHHC22 IKZF2 GLS ANXA2R PRSS2 ADAMTSL5 CSGALNACT2 SATB1 ZNF414 TAMM41 VEGFA LNPK TIAL1 SNX5 DNASE1 SLAIN2 ELK4 TRIM10 GEN1 SLC22A11 HEATR1 DLG4 PYROXD2 ZFP90 ZNF777 TTF2 MME SRC RILP ADAMTSL1 GFM1 PEX3 MAP4K3 SMIM14 MS4A14 NPAT ELAPOR1 ARHGEF7 CCAR1 TNFRSF10A SLC4A1 ANKRD11 SESN3 ZMYM1 CLOCK INO80D CRYZL1 PPARA RPS6KB1 ASNS HLA-DOB CYBRD1 NMD3 REPS1 IL11RA ZNF493 EGLN1 DCUN1D4 NPRL3 MYO9A TSR1 PAQR8 TPD52 P2RY12 H2AX NCBP2 FAM43A NUMBL MRPS14 PRP4K ALG13 ATR XAF1 ZNF292 YBX3 TBC1D31 CCND2 ICAM2 ZC3H6 FIGNL1 FOXO1 MICALL1 MLLT3 WDR90 ODAD4 LTBR NAV2 ACVR2A SLC15A2 ZMYM5 MSANTD2 UBE2J2 COX20 ANKRA2 ARB2A EXOC1 RALGAPA1 ACKR2 AQP9 F2RL1 SSBP1 TC2N ARHGEF9 C3 ZNF224 VAV2 SCRN3 TBC1D32 ANKRD40 PPP4R2 CNOT3 ZC3H8 NIPBL TMEM144 MBOAT2 SYT17 ASB6 DPYSL4 PHF14 ZBTB41 PPWD1 PABIR3 PPA2 ABHD5 PCNX1 HBS1L NOL12 FAM204A HBM SSTR4 KLHL5 NR2C1 PWWP2B ZNF721 USP10 FREY1 ANXA6 KRIT1 HOXC10 ZNF558 TRAF5 TPCN1 NFYB ZNF566 SEPHS1 MALT1 POMT1 HRH2 FASTKD1 KRT33B ZNF326 EML4 MAX SMARCD3 MBTPS2 MIB1 SLC1A2 CCDC82 ACSL3 MED6 ZNF202 GALK2 CPNE8 PPAT RBP2 IFI27 JUN DLG1 CELF6 ZNF507 CTSK PBRM1 PYY TTC39C ESPN BACH2 ZSWIM8 AP2A1 RBBP6 NFIX SHISA7 SLC25A37 TRIM58 IL4R HEXA TGFA PHF6 SF3B1 FUT3 LARP7 UTP25 SLC24A4 ANKRD12 MRPL46 GTPBP4 KLK14 SREK1 TCL1A POLI COL4A3 RNF138 FMNL3 CCDC187 SRRT TAF4B MTAP MAP3K8 PTGDR2 URGCP TAL1 FYRD1 NSMCE4A BORCS5 REST OBSCN SMYD2 ZNF587B SDK2 SON MRPL42 CBR4 ZNF226 SLC12A2 CEP76 KRABD4 OPRL1 MCTS1 CD69 CSNK1G1 FRMD4A PCDHB13 FOSB PDZK1IP1 DNAH2 FLVCR1 MON2 SCML4 ZC3H13 BICDL1 TENM1 CLDND1 PAX1 CENATAC LYRM7 MBD6 CIMAP1B ZNF432 ARMCX5 DZIP3 GATA3 TMOD2 ARGLU1 ZNF302 TMEM174 NRAP LSG1 TIGD7 N4BP2L2 ESF1 OSBP ZNF551 CEP43 DCAF7 TFDP2 MYO5A BUD13 PLIN4 WNT7B MZT1 GALR3 GPATCH2L TNFAIP1 DOCK4 SERPINB9 NDUFB8 CAPRIN2 ARHGEF3 PCNX4 ZNF431 LUC7L2 NPBWR1 G3BP1 FUBP3 LPIN1 ARIH2 GSAP SLC4A7 ATF7 METTL21A NLRC5 NADSYN1 COL1A1 IGFALS YTHDC2 IL22 TPSAB1 SOX15 NUP210 SETD5 SLF2 RSF1 ZNF337 ADAMTS10 KCTD17 USP8 MAPK8 CD96 PCGF5 ZBTB1 SNCA SMARCAD1 CDC42EP2 EXOG BLNK TAF1 ZSCAN21 TTC14 MOAP1 ZDHHC6 BCCIP ZNF140 MED25 NLN ZSCAN16 CDK15 AKT3 LRRC40 DHRS9 TRIM25 CCDC66 H1-3 ZNF260 TBC1D4 PXYLP1 PDE3B APOL3 COX11 RRP15 TMTC3 MYADML2 TDG KCNQ3 U2AF2 TCF3 PNPLA2 ELF3 SKP2 CD48 LRRN3 CHERP CR1L NAA25 PTBP2 MSI2 ILF3 NOP58 GOLT1B ZNF823 GOLGA8A MYBL2 PIGC BLTP1 COL11A2 SAP30L PRSS33 IL23A CHPT1 DHFR2 MREG LAMP1 SMC3 KCNC4 TASP1 BBS7 TUBGCP6 UBASH3A IL6ST FCRL5 SMOX MIMS2 GRIN2A SUPT16H MEF2A RBM14 ZNF550 CLDN6 SETD4 HR FNBP1 PM20D2 APC2 NSUN5 SNX14 ARL4A TOP2A WDR75 SLC22A4 RPS27L POLH TRMT11 DRC5 IL13RA1 CEACAM1 TTLL5 ELK3 SSX3 DTD2 TOP6BL IMP4 PJVK GTF2A2 UPF3B RSPH6A PIGH CYP4V2 WRAP73 TMEM86A MKLN1 COG1 ITGAE FBXO3 VWA5B1 ANK3 HP1BP3 PHC3 HOOK3 CNDP2 ANKMY2 NRP2 ABTB3 CCNJL PXDN NOM1 RETREG1 RAB29 GK EHBP1 NADK2 LSM8 RFX3 SUPT7L P3H1 GBGT1 CIRBP NHLRC2 PCDHB11 GPATCH2 SLC26A11 HMBS SYMPK PCF11 CD47 AFG3L2 ZNF776 DLGAP4 SFPQ SETD2 SPAG16 R3HDM4 RPRD2 RBM41 KLHL14 PPP6R2 GLCE VPS54 JMY ZNF813 SWAP70 ABCD3 MAP3K4 CEP44 C5orf63 FNBP4 TSPAN13 GRAMD2B NCK1 GCNT2 PRMT5 ATG14 NKTR XRCC5 KIFC3 PLCG2 WSCD2 NUDCD1 TRIM4 EIF4E RAPH1 TRUB1 MIER3 IL15 NIPAL2 NRIP1 SLC16A10 MDM4 ADAP1 PPFIA1 ZBTB10 KHSRP ABCB9 PINK1 SLC7A5 FGF18 GCFC2 BTAF1 TMED5 MED19 QPCTL MAPKAPK5 MCM8 FUS LRCH3 SHTN1 BICD1 MTIF2 SEC22B TLX2 CRTC3 PYHIN1 PHLDB2 COA5 SLC45A1 BIVM RECK SRSF10 SCYL3 EDRF1 ACER3 ATP2A2 ZNF709 SPTBN1 TOB1 NANOG ZNF621 NAA35 METTL6 TCP11L2 PAIP1 NVL ACCS GKAP1 FANCA SLC29A4 RBM26 PLEKHM3 RAD50 FCRL2 AHSP CCDC191 EIF3A RIF1 ZNF512B BCAS4 SLC7A6OS CFDP1 ATG4B CHGA UNC13D PPP1R3E ARHGAP5 C3orf38 TOR1AIP2 AKAP13 GRSF1 TRIM15 MORN1 SRSF11 RCOR3 CANT1 U2SURP TLCD3B TLR8 AFF3 IRF2BP2 KIF21A SEPSECS MANSC1 UBTF CLC TACR2 SMIM11 TMEM63B RAMP3 IGFBP2 KLHL42 MASTL TCF12 DMXL1 GIN1 NLRP14 ZNF75D PABPC1L CDAN1 USPL1 MPZL1 MTERF3 RHD VPS45 POU6F1 MPO CNTN2 FARP1 CCDC134 SLC16A7 OGG1 MYOD1 SLC20A2 PPP1R21 LLGL1 PDCD2 ABTB1 MTHFD1 DCAF10 MRPS22 NUP35 HNRNPA3 FBRSL1 UBA2 EFCAB7 CNTRL TIMM9 XPNPEP1 RBM33 WDR27 MINDY1 ZBTB20 TOGARAM1 CUL4A BAG1 HIPK2 DNAJC2 CEACAM3 SUPT3H EMID1 PI3 DCHS1 NUDT19 CCDC91 SUGP2 DHX30 GK5 PRR35 HTR3A ALAS2 GART DCAF1 LIMA1 MIS18BP1 ZUP1 NUP54 CSTF3 FAM193B ENY2 RASGRF2 TMEM116 PDE7A KLHDC1 HGS GPX3 RBM15 MYSM1 FGF6 RSRP1 PLCH2 FKBP8 KAT6B APOBEC3B EPHB4 PCMTD1 SEL1L3 TGM3 NISCH HBE1 RGR OGFOD1 MIGA1 VRK1 AMOTL1 POLR1F HDHD5 SIPA1L3 AGMAT STIM1 TRAF3IP3 MCOLN2 CAMK2D CHADL RBMX2 RBM4 NEK10 CASD1 PLEKHA8 KLF12 SETDB2 ZNF529 C6orf62 STMN3 TAF11 MLLT11 LLPH RNF182 LIG4 TIA1 ZNF33A CATSPERH NAP1L5 MUC4 ZNF677 RIN3 IL1RN SNX2 OSBPL3 IPCEF1 SRRD PPHLN1 MACF1 ZNHIT6 F10 IRAK3 CXCL2 PRPF39 SMN1 PLCXD2 RPS15A EIF4G3 ZNF708 IL40 UTP4 ODF2 MYBL1 NAMPT FANCI LACTB2 FCRLA ZNF500 GALNT10 MR1 ZFP69 FUNDC1 SLC66A3 TARS3 ZNF439 ICE1 SAMM50 KIFC2 PIK3AP1 ZXDB CALU DDX52 WLS S100PBP NFKBIZ CAND1 SMCHD1 ZNF248 ATAD2B MIOS SIN3A GGN C1GALT1 G6PC3 CCNT2 RAI1
